Paper: PMC4791257
Gene lists read by software from the paper's tables and supplementary files (Rummagene). Names were converted to human gene symbols, whatever the organism studied; row order is not kept.

Column: oncotarget-06-43653-s002.xlsx-Case1-Gene
Caption: built to enable comparison between low grade and high grade counterparts in patient samples (**Dataset 1**)
Genes (89): SPAG4 TCF12 GLP1R CDC123 FRMD4A SLC6A20 CEP295 SLC6A15 ABLIM1 USP17L7 PGK2 USH2A SLITRK2 CRISP3 SMG8 CCNJL PAK6 MECR PCMTD2 FNDC1 NUDT5 GATM ZNF77 IDH1 KCNC2 COG1 CD28 ABI2 CLEC4C MET HYDIN ETNPPL USP32 MAN1A1 CDKL3 CWC25 NAT10 SLCO1B1 TSPAN19 TRAF3IP2 VWA5A SAMD3 GCFC2 PITPNA SMURF2 MTHFD1L RIC1 FBXO42 KLRC1 HEATR1 AFTPH TRPC6 TTN CHD7 RELCH WT1 SLC9C2 SPAM1 GMNC RIPK3 NF1 GPR158 OCRL KMT2C DYNC1H1 PLA2G4B SLC4A1AP PCDH7 MAGOH WRN ACSM6 ZNF12 OR4A16 IL21R MMP13 EGF CC2D2A MTMR7 SERPINA9 DSP XPO6 TRIM22 ATRX MAGEB6 SLC16A12 URI1 CSMD1 CIT CACNG3

Column: oncotarget-06-43653-s002.xlsx-Case2-Gene
Caption: built to enable comparison between low grade and high grade counterparts in patient samples (**Dataset 1**)
Genes (54): GCN1 ABCE1 WHRN SCN3A AOC1 GALNT8 UBE2D3 ZNF790 TRHDE HRNR CIART PDE8A SLC22A25 ZNF267 LRRIQ1 UGT8 DALRD3 MUC6 PCDH17 PTPRZ1 TMC1 FUBP1 CD69 UGT2B10 GFPT2 CPS1 KMT2D OR2H1 RGPD8 TUBGCP5 RAD54L2 RIMS1 ZCCHC8 MTDH DUS2 MAP3K8 KATNIP CXCR2 MORN3 IDH1 OR2C3 ATP6V1B1 DENND2C NFASC CHD3 CRCP ATF7IP2 CCDC73 TP53 CIC SREK1 ABCC10 GDPD1 KCTD16

Column: oncotarget-06-43653-s002.xlsx-Case3-Gene
Caption: built to enable comparison between low grade and high grade counterparts in patient samples (**Dataset 1**)
Genes (29): TLL2 RNF128 COL28A1 CASP8AP2 FLG DUOX2 PAPOLG U2AF2 OR13C2 IDH1 CR2 ACACA MAP3K13 MMP24 FBN1 TCF12 CIC NFATC3 USP17L10 TK1 SORBS3 ARID1B UBTF USP17L1 PABPC1 PLCD4 KIF25 TTN FAT4

Column: oncotarget-06-43653-s004.xlsx-Case2-Unnamed_1
Caption: in each case, we used a log2 fold change cut off of > 3 (**Dataset 3**)
Genes (385): KLRK1 OLIG2 DCHS1 CCDC80 TBC1D3G C2CD2L CSRP1 PRPF38B OGFRL1 LGALS3BP PTCH1 PURA PLAAT1 DAAM2 TMEM63B KLRC2 CRIP3 PPP1R1B LRRN1 DYNC2I1 MYBPC1 LHFPL3 GFRA1 TM4SF1 SMOC1 PDYN ESAM RCOR2 SRRM1 LDLRAD3 HPSE2 SNORC ARHGAP5 RBFOX3 PCDH1 CCDC144A DEFB4B GSE1 DNER SHD MEGF11 PCYOX1L GRIK3 ABCG1 NPPA ALDH7A1 ATP6AP1 DSCAML1 C19orf18 SOX8 FAM110B POMGNT2 AGAP4 ESYT2 TPPP3 SNTA1 MYOM1 PPP2R3B GGTA1 DVL2 NUSAP1 SCRT2 DEFB107B FAM90A10 QSOX2 DEFB105A PAQR6 MATCAP1 SFRP2 RUSF1 RTN4RL2 ACSS3 TMEM259 RIDA DEFB107A TMEM163 LMF1 PIMREG ZDHHC11 INSM1 TM7SF2 SLC43A1 ANKRD36 WSB1 LPCAT1 RGMB SEC31B PKMYT1 RBM5 PCLO ASIC4 FAM25C GRIA4 GNS EMX2 SULF2 SLC37A4 NEMF DLL1 CFAP210 EGLN3 GLCCI1 WWTR1 SERINC5 PODN NBPF10 GLIS2 TNFRSF21 KRT8 STON2 DSCAM LRRTM2 DEFB104A PLOD3 SGK1 ZNF385A TTYH3 PAQR4 FERMT1 MC1R MYDGF PDGFRA KLRC4-KLRK1 COL4A1 ADGRA1 LRIG1 HSPB8 TOP2A NXF1 UBE2C SEMA5B DLL3 PLSCR4 KBTBD11 RANBP3L DOLPP1 PRPH LGI4 PRDX1 MYL3 NLGN2 UAP1L1 ELFN1 AMOTL2 LINGO1 GANAB KAT2A DPAGT1 FAM222A PBK ABHD6 CPXM1 MAP7 APC2 BRME1 SDC4 CCDC175 LRMDA FA2H GAS1 DGCR2 GSX1 ABCC5 FOXM1 TM9SF4 CRLF1 SPSB4 KLRC3 ZNF337 ANGPTL2 SAPCD2 SLC25A48 PMP2 FN1 USP17L3 BMP2 FGF1 DPH7 TCEAL6 CA14 MYT1 NUMA1 USP17L8 PLXNB3 C1QL1 LPL SHISA7 TFF1 SOX4 MRO PIK3IP1 SLC51B NCKAP5 CACNG4 LIX1 BCAR1 UPF3B INTU PIGT SEMA5A BTBD17 SPAG11A PLXNA3 PCSK2 MEX3A MCOLN1 MYC SCAP ZNF488 QSOX1 LRP4 MAP7D2 AGRN GPR17 C2orf80 DNAAF4 F5 SLC7A5 AZGP1 TPX2 AURKB SUSD5 PPIG MICAL1 MAOB FAAP100 BAZ2B RTKN BRINP2 CSPG5 SCAMP4 XYLT1 RBM25 AHI1 ASAH2B CFAP90 TBC1D3B CLN3 OLIG1 KIF6 TNR DEFB104B CCDC163 POGZ PCDHB2 FBXO2 ADGRG1 MYO16 GMPR FAM25G ASIC1 GATM NOTCH1 SLC35B2 CCNB2 MT3 NETO2 DOT1L EPN2 HCN3 SLIT1 SPX SEZ6L DRC11 YPEL4 SRSF11 PTPRZ1 PABPC1L TMEM45A ANKRD20A1 PHLDB1 NKAPL PLA2G4B DEFB103B SLC1A1 NPM2 ZNF300 AIFM3 PCDHB14 ZNF705B TMEM175 HMGN5 NCAN SELL KIF27 STT3A WSCD1 TRO GABRA3 MOBP ATG9A PCDH9 GFAP NOG IGSF21 PTPRS ATCAY ASTN1 CDT1 GSTM5 PLPPR1 ALDH1A1 SYVN1 VGF MKRN3 GPR173 CHST11 PPOX RSPH1 BCAN PHLDA1 DEFB105B SLC52A2 DEFB109B S100A1 GRIK2 RNPC3 PTTG1 SLC14A1 MIDN DEFB4A SCARF2 TAF1C TRAF4 PLEKHB1 DEFB106B NAT16 HSF4 ELMO1 LRFN4 SLC5A2 JAM3 GGT7 CCN2 MST1 CHERP TACR1 PCDHB16 FXYD1 MBP CD24 NEU4 SQLE MYCN ANKRD36B DEFB106A DGCR6 DEFB103A GRN SPAG11B CTSO SNTB1 AMOT VIPR2 FAM107A ADGRB1 C5orf15 TACC3 SEPTIN11 PCNX3 NCLN ETNPPL DAG1 ABCC8 CSPG4 PNPLA4 APLNR TRIM67 PPRC1 LENG8 PXDN SCN3A IGFBP3 GJA1 BEST3 CFAP53 TCF12 TSHZ2 SLC25A18 NBPF9 CRTAC1 RARRES2 TNNT2 MAB21L3 MOGS

Column: oncotarget-06-43653-s004.xlsx-Case3-Unnamed_1
Caption: in each case, we used a log2 fold change cut off of > 3 (**Dataset 3**)
Genes (10): HBA1 MBP CALB1 VEGFA MAL MAG HBB VGF HBA2 SLC14A1
